Source: Rummagene, which extracts columns of genes from supplementary tables. Genes are given as human symbols even where the study used another organism, and not in the table's order.

Genes (5): CGA, DHX9, F3, LBR, TCFL5
Column: WJG-28-3232.nxml--Unnamed_0
Caption: patients before treatment and after 1 mo of treatment, whereas six patients missed the **2**  Receiver-operating characteristic analysis for antitumor responseResponderCHAPHALHARHATFA

Paper: PMC9331530
